Paper: PMC10349234
Gene lists read by software from the paper's tables and supplementary files (Rummagene). Names were converted to human gene symbols, whatever the organism studied; row order is not kept.

Column: HEX-26--s002.docx-2-No_
Caption: publication date before conducting the searches to avoid bias. 28 See Supporting Information: File **S1**  Supporting information  Click here for additional data file
Genes (16): PSMD1, RPS13, RPS15, RPS16, RPS17, RPS18, RPS19, RPS20, RPS21, RPS23, RPS24, RPS25, RPS26, RPS27, RPS28, RPS5
